Source: Rummagene, which extracts columns of genes from supplementary tables. Genes are given as human symbols even where the study used another organism, and not in the table's order.

Genes (384): ABCD3 ABCE1 ACACA ACLY ACSL3 ACSL4 ACTN1 ACTN4 ADAR ADD1 ADRM1 AFP AGFG1 AGPS AHCTF1 AHCY AHSA1 AHSG AIFM1 AIP AKAP1 ALDH18A1 ALDH2 ALDOA ANXA1 ANXA11 ANXA2 ANXA3 ANXA4 ANXA5 ANXA7 AP1G1 APEX1 APOB APOE ARCN1 ARL8B ARPC2 ARPC3 ARPC4 ATP5PO BICD2 BPNT1 BUB3 BZW1 BZW2 CALD1 CALR CAND1 CAP1 CAPG CAPZB CBS CCAR2 CCT6A CD2AP CDC5L CDC73 CDK1 CDV3 CHERP CKAP4 CKAP5 CLIC1 CLIC4 CLINT1 CMC2 CNN2 CNN3 CNOT1 COPA COPB1 COPB2 COPG1 COPZ1 CPNE1 CPSF6 CSDE1 CSE1L CTSA DBNL DDB1 DDOST DDX17 DDX18 DDX21 DDX27 DDX3X DDX42 DDX5 DDX6 DHCR7 DHX15 DHX29 DHX30 DHX9 DIP2B DIS3 DLD DNM1L DNM2 DPP3 DRG1 DSG1 EBP ECH1 EDC4 EEF1B2 EEF1D EEF1G EEF2 EGFR EHBP1 EIF3A EIF3B EIF3D EIF3E EIF3F EIF3G EIF3I EIF3L ELAVL1 EPHA2 EPPK1 ERP29 ESYT1 ETFA ETFB FABP1 FABP5 FADS2 FAF2 FAS FDPS FEN1 FGFR4 FKBP4 FLII FLNA FLNB FLOT2 FN1 FUBP3 G3BP1 G3BP2 GANAB GCN1 GFPT1 GGCT GMPPA GNAI3 GNPAT GPC3 GPKOW GSTO1 GSTP1 GTF2I HACD3 HADHA HADHB HBB HCFC1 HDAC1 HDGF HELLS HM13 HNRNPC HNRNPD HNRNPF HNRNPK HNRNPL HNRNPM HNRNPR HNRNPU HSD17B10 HSDL2 HSPA5 HSPA9 HSPB1 HYOU1 IDE IDH3A ILF2 ILF3 ILKAP IPO4 IPO5 IPO7 IST1 ITIH2 KHSRP KIF23 KIF5B KPNB1 KPRP KRT8 LARP1 LASP1 LBR LDHA LIMD1 LIN54 LMNA LMNB1 LMO7 LRP1 MAP4 MATR3 MCAT MCCC1 MCCC2 MCM2 MCM3 MCM4 MCM5 MCM6 MCM7 MGST1 MOB4 MT-CO2 MTA2 MTAP MYH10 MYH9 MYO1B MYO1D MYO6 NAA15 NASP NBR1 NID1 NOL6 NONO NOP2 NOP56 NOP58 NPM1 NSDHL NSF NUDC NUFIP2 NUMA1 NUP50 NUP88 NUP93 OLA1 OSGEP P4HB PA2G4 PABPC1 PABPC4 PALM2AKAP2 PARK7 PARP1 PCBP1 PCBP2 PCCA PCCB PCNA PCNP PDIA3 PDIA4 PDIA6 PEBP1 PELO PEPD PGAM1 PGK1 PGM3 PHB1 PHB2 PHGDH PKP2 PLEC PLIN2 PLIN3 PPIA PPIB PPM1G PPP1CA PPP1R3A PPP6R2 PRDX1 PRDX2 PRDX3 PRDX6 PRKDC PRMT1 PRPF19 PSMD1 PSMD2 PSMD3 PSMD5 PSME3 PSPC1 PTBP1 PTPRF PYGL RAB10 RAB14 RAB18 RAB1A RAB21 RAB2A RAB35 RAB5A RAB5C RAB7A RACK1 RALY RAN RBM14 RBM27 RBMX RBP2 RGS11 RPAP3 RPL14 RPN1 RPN2 RRBP1 RTCB RTN4 SART3 SCFD1 SCN2A SEPTIN7 SEPTIN9 SF3A1 SF3B1 SF3B2 SF3B3 SFPQ SMC4 SND1 SPAG1 SPAG9 SPTBN1 SRSF3 SSRP1 STAT1 STIP1 STMN1 STOM STRAP STRN3 STT3A SUMO1 SURF4 SYK TAF9 TES TFRC TJP2 TJP3 TLN1 TMOD3 TOP2A TOP2B TP53 TRA2A TRAP1 TRIM28 TUFM TWF1 UBA1 UBAP2 UBE2M UCHL1 UGDH UPF1 UQCRC1 UQCRC2 USO1 VAPA VCL VDAC3 WDR1 WDR70 XPO1 XRCC5 XRCC6 XRN2 ZYX
Column: mmc2.xlsx-ANXA3-proximal_proteins-Name

Genes (283): ABCD3 ABCE1 ACLY ACSL3 ACSL4 ACTN4 ADD1 ADRM1 AFP AGFG1 AGPS AHCTF1 AHSA1 AHSG AIP AKAP1 ALDH18A1 ALDH2 ALDOA ANXA1 ANXA2 ANXA3 ANXA4 ANXA5 ANXA7 AP1G1 APOB ARCN1 ARL8B ARPC2 ARPC3 ARPC4 BICD2 BPNT1 BUB3 BZW1 CALD1 CALR CAND1 CAP1 CAPG CAPZB CCT6A CD2AP CDK1 CKAP4 CLIC1 CLINT1 CMC2 CNN2 CNN3 CNOT1 COPA COPB1 COPB2 COPG1 CSDE1 CSE1L DDOST DDX17 DDX21 DDX42 DDX5 DDX6 DHCR7 DHX15 DHX29 DHX30 DHX9 DPP3 DRG1 DSG1 ECH1 EDC4 EEF1B2 EEF1D EEF1G EEF2 EGFR EHBP1 EIF3A EIF3B EIF3D EIF3E EIF3F EIF3G EIF3I EIF3L ELAVL1 EPHA2 EPPK1 ERP29 ESYT1 ETFA ETFB FABP1 FABP5 FADS2 FAF2 FAS FDPS FEN1 FLNA FLNB FN1 FUBP3 G3BP1 GANAB GCN1 GFPT1 GGCT GNPAT GSTO1 GSTP1 GTPBP4 HADHA HADHB HBB HCFC1 HDGF HM13 HNRNPC HNRNPD HNRNPK HNRNPL HNRNPM HNRNPU HSD17B10 HSDL2 HSPA5 HSPA9 HSPB1 HYOU1 IDE IDH3A ILKAP IST1 KHSRP KIF14 KIF5B KPNB1 KRT8 KTN1 LARP1 LASP1 LBR LDHA LIMA1 LIMD1 LMNA LMO7 LRP1 MAP4 MATR3 MCAT MCCC1 MCCC2 MCM2 MCM3 MCM4 MCM5 MCM6 MCM7 MGST1 MT-CO2 MTAP MYH10 MYH9 MYO1B MYO1D MYO6 NID1 NONO NOP2 NOP58 NPM1 NSDHL NSUN2 NUDC NUFIP2 NUP93 OLA1 OSGEP P4HB PARK7 PARP1 PCBP1 PCBP2 PCCA PCCB PCNA PCNP PDIA3 PDIA4 PDIA6 PEBP1 PGAM5 PGK1 PGM3 PHB1 PHB2 PHGDH PKP2 PLEC PLIN2 PLIN3 PPIA PPIB PPM1G PPP6R2 PRDX1 PRDX2 PRDX3 PRDX6 PRKDC PRMT1 PRPF19 PSMD1 PSMD2 PSMD3 PSPC1 PTBP1 PYGL RAB10 RAB14 RAB1B RAB2A RAB5C RAB6A RAB7A RACK1 RALY RAN RBM14 RBMX RGS11 RPAP3 RPL14 RPN1 RPN2 RRBP1 RTCB RTN4 SART3 SCFD1 SCN2A SEPTIN9 SF3B1 SFPQ SMC4 SND1 SPAG1 SPAG9 SPTBN1 SRP14 STAT1 STIP1 STOM STRAP STRN3 SYK TES TFRC TJP2 TLN1 TP53 TRAP1 TRIM28 TUFM TWF1 UBAP2 UBE2M UCHL1 UGDH UPF1 UQCRC1 UQCRC2 VAPA VDAC3 WDR1 XPO1 XRCC5 XRCC6
Column: mmc2.xlsx-ANXA3-proximal_proteins_in_HCV-Name

Genes (369): ABCD3 ABCE1 ABCF1 ACACA ACLY ACSL3 ACSL4 ACTN1 ACTN4 ADAR ADD1 AFP AGFG1 AGPS AHCTF1 AHCY AHSA1 AHSG AIP AKAP1 ALDH18A1 ALDH2 ALDOA ANXA1 ANXA2 ANXA3 ANXA4 ANXA5 AP1G1 AP1M1 AP3B1 APEX1 APOB APOE ARCN1 ARL8B ARPC2 ARPC3 ARPC4 BCCIP BICD2 BPNT1 BUB3 BZW1 BZW2 CALD1 CALR CAND1 CAP1 CAPG CAPZB CBS CCAR2 CCT6A CD2AP CDK1 CDV3 CHERP CKAP4 CKAP5 CLIC1 CLIC4 CLINT1 CMC2 CNN2 CNN3 CNOT1 COPA COPB1 COPB2 COPE COPG1 CPNE1 CPSF6 CRKL CSDE1 CSE1L CTSA DCD DDB1 DDOST DDX17 DDX18 DDX21 DDX27 DDX3X DDX42 DDX5 DDX6 DHCR7 DHX15 DHX29 DHX9 DIP2B DPP3 DPP4 DRG1 DSG1 EBNA1BP2 EBP ECH1 EDC4 EEF1B2 EEF1D EEF1G EEF2 EGFR EHBP1 EIF3A EIF3B EIF3D EIF3E EIF3F EIF3G EIF3I EIF3L ELAVL1 EPHA2 EPPK1 ERP29 ESYT1 ETFA ETFB EWSR1 FABP1 FADS2 FAF2 FAS FDPS FEN1 FGFR4 FKBP4 FLNA FLNB FLOT2 FN1 FSCN1 G3BP1 GANAB GCN1 GFPT1 GMPPA GNPAT GPC3 GPKOW GSTO1 GSTP1 GTF2I GTPBP4 HACD3 HADHA HADHB HBB HBS1L HCFC1 HDAC1 HDGF HM13 HNRNPC HNRNPD HNRNPF HNRNPK HNRNPL HNRNPM HNRNPR HNRNPU HSD17B10 HSDL2 HSPA5 HSPA9 HSPB1 HYOU1 IDE IDH3A ILF2 ILF3 ILKAP IMPA2 IPO5 IPO7 IST1 ITIH2 KHSRP KIAA1217 KIF14 KIF23 KIF2A KIF5B KPNB1 KRT8 LAD1 LARP1 LARP4 LASP1 LBR LDHA LIMA1 LIMD1 LMNA LMO7 LRP1 MAP4 MATR3 MCAT MCCC1 MCCC2 MCM2 MCM3 MCM4 MCM5 MCM6 MCM7 MGST1 MOB4 MSH2 MT-CO2 MTA2 MTAP MYH10 MYH9 MYO1B MYO1D MYO6 NASP NAT10 NBR1 NCOA4 NOL6 NONO NOP2 NOP56 NPM1 NSF NSUN2 NUDC NUDT5 NUFIP2 NUP50 NUP93 OLA1 OSGEP P4HB PA2G4 PABPC1 PABPC4 PARP1 PCBP1 PCBP2 PCCA PCCB PCNP PDIA3 PDIA4 PDIA6 PEBP1 PELO PEPD PGAM1 PGK1 PGM3 PHB1 PHB2 PHGDH PKP2 PLEC PLIN2 PLIN3 PMPCB PPIA PPIB PPP1CA PPP6R2 PRDX1 PRDX2 PRDX3 PRDX6 PRKDC PRMT1 PRPF19 PSMD1 PSMD2 PSMD3 PSMD5 PSMD8 PSME3 PSPC1 PTBP1 PTBP3 PTPRF PYGB PYGL RAB10 RAB14 RAB1A RAB1B RAB21 RAB2A RAB5C RAB6A RAB7A RACK1 RALY RAN RBM12 RBM14 RBM27 RBMX RBP2 RGS11 RPL14 RPN1 RPN2 RRBP1 RTCB RTN4 SART3 SCFD1 SCN2A SF3A1 SF3B1 SF3B2 SFPQ SND1 SPAG1 SPTBN1 SRPRB SRSF3 STAT1 STAU1 STIP1 STMN1 STOM STRAP STRN3 STT3A STT3B SUMO1 SYK TAF9 TES TFRC TJP2 TJP3 TLN1 TOP2A TP53 TPD52L2 TRAP1 TRIM28 TUFM UBA1 UBAP2 UBE2M UBQLN2 UCHL1 UGDH UPF1 UQCRC1 UQCRC2 VAPA VCL VDAC3 WDR1 WDR70 XPO1 XRCC5 XRCC6 XRN2 ZYX
Column: mmc2.xlsx-BioID2-proximal_proteins_in_HCV-Name

Paper: PMC11101947
